Gene lists read by software from the paper's tables and supplementary files (Rummagene). Names were converted to human gene symbols, whatever the organism studied; row order is not kept.

Genes (13): MEIS2, CUBN, JPH4, NSMCE2, SWT1, EYA4, ZFP64, SORBS1, SEMA4D, DCC, PEX5L, KIF16B, SLIT3
Column: nihms580426.nxml--Unnamed_10
Caption: A more detailed list of association results for the gene-based analyzes are given in **Table 3**  Gene-based resultsGenes listed are strongest associated protein-coding genes in the FORGE analysis (P < 0.001). Annotation information is taken from ENSEMBL v70 (GENEINFO: CHR, START, STOP), gene names (GENEINFO: GENE) are following HGNC nomenclature. The results (ASSOCIATION: P – gene-based p-value; P_CORR – experiment-wise corrected gene-based p-value; N – number of SNPs annotated to the gene; minP – p-value of SNP with lowest p-value that was annotated to the gene) are based on the Z_FIX statistic as implemented into FORGE. Annotation used a +/− 20kb (from GENEINFO: START and STOP) flanking region for each gene under studyGENEC16orf88IQCKOFCC1JPH4RASGRF1AP3D1ALADTRMT1LEREGDHX35C6orf165VPS18SWT1SLC35A1ADSSC9orf118FAM189A2TM4SF4SORBS1C16orf62MEF2BNBLIPMTHTPASOX13C1orf131EYA4

Genes (24): TM4SF4, FSAF1, EYA4, ENTREP1, LIPM, VPS35L, KNOP1, BORCS8, RASGRF1, TRMT1L, JPH4, EREG, SLC35A1, IQCK, ALAD, SOX13, DHX35, VPS18, ADSS2, THTPA, CFAP206, SWT1, AP3D1, SORBS1
Column: nihms580426.nxml--Unnamed_3

Genes (14): EYA4, MEIS2, ZFP64, PPP1R16B, NSMCE2, PEX5L, KIF16B, SEMA4D, CUBN, DCC, SWT1, SORBS1, JPH4, SLIT3
Column: NIHMS580426-supplement-2.xlsx-Annotation_Table_S2-SCAN_DB_ANNOTATIONS
Caption: study (singletons) were included. A breakdown of the families by site is found in **Supplementary Table S1**

Genes (45): PRDM16, NR2C2, THRB, ABHD13, ELMOD2, DCP2, FBXO41, SIX3, ABHD2, ASH1L, KIAA1549, FOXJ3, FZD5, BTBD7, DNAL1, MRTFA, ANKRD52, XPR1, PDE4D, RASSF3, GSK3B, ZNF704, ZNF609, ZNF148, TRHDE, SDK1, NCOA1, SNRK, GXYLT1, PITPNM2, GBA2, UBASH3B, ZBTB18, CLYBL, ELOVL7, SYT5, TMX4, SLC41A1, FZD4, SLC31A1, AGPAT3, BICRAL, CGNL1, MEF2D, DCBLD2
Column: NIHMS580426-supplement-2.xlsx-miRNA_sets_Table_S3-Unnamed_1
Caption: study (singletons) were included. A breakdown of the families by site is found in **Supplementary Table S1**

Genes (145): ITPK1, MIER1, SHANK2, ATP11A, POU4F1, TGFBR2, CCDC126, DNAJC16, TMEM170B, SMOC1, TFCP2L1, APPL1, JCAD, KDM2A, BAHD1, ARHGAP24, ACVR1, LRP8, MYBL1, ZNF217, DSEL, PSD, EPC2, SAMTOR, THSD7A, BMP3, PLAA, RUNX3, ZMAT3, TGFA, CENPO, LMLN, IGSF3, MTMR9, ADCY1, RNF41, NPEPL1, LDLR, SESTD1, LIMD2, FBXO28, UNC13A, MAF, CSMD1, SEL1L3, IRF1, ADAM12, AGO1, NHSL1, LNPEP, EIF4E3, DICER1, DGKE, BACH2, JADE1, SECISBP2L, DCP2, KLF13, ADARB2, CHST1, CCDC6, SBF2, CYLD, RNF216, ATP2B2, PTPN14, SULF1, DOCK3, TET3, SLAIN1, CSNK1G1, STIM2, SLC6A6, AAK1, PEX5L, SLF2, SKP1, FBXO48, MBD2, SAR1B, CDK19, PMEPA1, ENPP5, ZBTB4, CPEB2, PAN3, ARAP2, NAA50, GAREM1, TANC2, PHF14, INHBB, TBC1D8, ULK2, FRZB, EXOC5, HCFC2, FXR1, VPS13D, MDM4, TRERF1, BCL2L11, SPART, TSC1, EPS15, MAP3K9, ERBB4, PCNX1, BMPR2, TBL1XR1, BRWD1, ERP44, EREG, CRACD, SASH1, ZCCHC14, NACC2, RALBP1, ACSL1, ASXL2, MLLT6, BAG5, AGFG1, SBNO1, PTEN, DNAL1, MB21D2, NFIA, NPTX1, IGF1, VGLL4, CHD5, ARHGAP1, DENND4C, WNT1, STIMATE, GPCPD1, KLF3, RRAGD, ENAH, ESR1, CLTC, PIK3C2A, AGO4, ZNF3
Column: NIHMS580426-supplement-2.xlsx-miRNA_sets_Table_S3-Unnamed_10
Caption: study (singletons) were included. A breakdown of the families by site is found in **Supplementary Table S1**

Genes (245): LRRC4B, DLGAP1, CDK5R1, ADGRL1, NEDD4L, CAMK1G, ERC2, DLG1, MAP1B, SYNE1, TMEM132A, SULT4A1, SYT4, ATCAY, REEP2, GABRB1, PRKCG, ACTL6B, TTLL7, TMEM59L, CPLX2, GABRA1, GNG3, MAST1, NRXN1, SYNGR1, NEFM, GABBR1, CELF5, MPP3, SLC32A1, GRIP1, PCDH10, SYT5, MBP, GRIK2, SNCA, UGT8, DNM1, STMN4, SPTBN2, OLFM1, GRM7, GRB2, GRIK3, CABP1, TRIM9, CHN1, APBB1, KCNK1, NRCAM, GABRB2, UNC13A, DRD1, AP3B2, CLSTN1, SCN8A, NOS1, ATP2B2, TTC9B, CCK, GRIN2A, GRIN3A, APLP1, PPP3CA, RBFOX1, NRSN1, LRRTM1, PLCB1, ALDOC, HOMER1, NRSN2, GABRA5, GAP43, CALB1, CNTNAP2, AHI1, LGI3, KNDC1, RAB3A, CPT1C, PPP5C, DSCAM, GLRB, AMPH, YWHAZ, NSMF, PHYHIP, LHX2, CAMK2A, RIMS4, GRM1, SHC3, LIN7A, GAD2, PCDH8, RIMS1, PRMT8, CIT, ATP1A3, CNIH3, CAMK2B, NLGN1, CADM3, TAGLN3, KCNA1, SLC1A2, GRIA4, NCS1, NRG3, HPCA, UCHL1, ATL1, KALRN, CHRNB2, SCN2A, APC2, GABRG2, GABRD, NTRK3, BSN, NCAM2, MAPK1, SCN3B, CALM3, RUFY3, RBFOX3, SHANK2, RIMS2, NSF, PCDHAC2, MAPK8IP2, MAPK10, SV2B, YWHAE, APBA2, CADPS, PRKCE, CHRM3, MAPK8IP1, LRRC4, GRIA1, SCN1A, CNIH2, PRKCZ, KCND3, CALM1, LY6H, SCG3, MYT1L, TMEM130, CACNA1A, VXN, DNAJC6, NETO1, GRIA2, GABRA4, GRIN2B, NF1, GABBR2, ADGRB2, LZTS1, PHACTR1, CELF4, ADORA1, DPF1, PTPRN2, TTYH1, TRIM2, NEUROD6, ITPKA, ITSN1, CACNG2, MAP1A, POU6F1, SYNPR, MAP2, DPYSL2, LINGO1, CHRM1, BAIAP2, GDAP1L1, SLITRK3, SLC1A3, CACNB4, SLC25A27, GPM6A, SNCB, ELAVL4, GRM3, DCLK1, DLG4, KLHL17, SVOP, NTM, RASL10A, CRMP1, ELAVL3, PRKAR1B, MOG, PRKCB, LGI1, MCF2L, STX1A, ELMOD1, SLC17A7, NR2E1, PSD2, CA11, SRCIN1, NTRK2, SNAP91, SYT11, PCSK2, GABRA2, SYT1, INA, APC, HPCAL4, LRRTM2, GAD1, SNAP25, SV2A, FAM171B, GRIK1, MAGI2, GRM5, DTNA, FAIM2, KCNIP1, CACNG3, PPP1R9A, LIN7B, SLC6A15, RGS20, ARC, DLG2, ARPP21, CPNE5, KIF5C, SRR, CAMK2N1, STXBP1, ATP6V1G2, GRIN1
Column: NIHMS580426-supplement-2.xlsx-Interactors_Table_S4-GENE
Caption: study (singletons) were included. A breakdown of the families by site is found in **Supplementary Table S1**

Paper: PMC4231023
